Paper: PMC11167007
Gene lists read by software from the paper's tables and supplementary files (Rummagene). Names were converted to human gene symbols, whatever the organism studied; row order is not kept.

Column: 41420_2024_2047_MOESM1_ESM.docx-0-Unnamed_0
Genes (6): C2, C4A, SPTB, C5, C3, SPTA1
